Paper: PMC5795917
Source: Rummagene, which extracts columns of genes from supplementary tables. Genes are given as human symbols even where the study used another organism, and not in the table's order.

Column: medscimonit-24-511.nxml--Protein_1
Caption: factors and cytokines in the TFC derived from the passaged cells, are given in **Table 2**  Concentrations of selected proteins in human TFC used to treat ischemia in a rabbit model of CLIBDNFaFGFHGFPDGF-AASDF-1αTIMP-1TSG-6VEGFMMP-1MMP-2MMP-9ENA-78/CXCL5MIF
Genes (8): VEGFA, MIF, MMP9, TNFAIP6, BDNF, TIMP1, MMP2, HGF
